Paper: PMC11371085
Source: Rummagene, which extracts columns of genes from supplementary tables. Genes are given as human symbols even where the study used another organism, and not in the table's order.

Column: po-8-e2300661.nxml-TABLE_1-Gene_name
Genes (8): AMIGO2, CD74, DDX39B, EVPL, IGF2, MRFAP1L1, P4HB, TM4SF1
